Gene lists read by software from the paper's tables and supplementary files (Rummagene). Names were converted to human gene symbols, whatever the organism studied; row order is not kept.

Genes (7): ASPM C3 CFB CFHR5 DXO F13B PRRC2A
Column: v1.xml-Table_3-Gene

Paper: PMC9393083
